Paper: PMC5386709
Gene lists read by software from the paper's tables and supplementary files (Rummagene). Names were converted to human gene symbols, whatever the organism studied; row order is not kept.

Column: oncotarget-08-19609.nxml--GeneSymbo
Caption: Ten genes from set of D (Figure 1, Table **8**)  10 DEGs were selected randomly to be validated from set of D (the intersection of III and γ) expressed as the ratio of experimental group and control groupCABYRFOXF2NELL2TLE4ADGRF1BDNFCD40EREGS100A14VAV1
Genes (10): VAV1 ADGRF1 TLE4 S100A14 EREG CD40 FOXF2 BDNF NELL2 CABYR
